Paper: PMC7781839
Gene lists read by software from the paper's tables and supplementary files (Rummagene). Names were converted to human gene symbols, whatever the organism studied; row order is not kept.

Column: KONI_9_1824641.nxml--Official_symbol
Caption: legends were defined as TNFSF, and other 29 receptors considered members of the TNFRSF (**Table 1**)  Univariate Cox analysis of costimulatory molecule genes in TCGA CohortCD27CD274CD276CD28CD40CD40LGCD70CD80CD86CTLA4EDAEDA2REDARFASFASLGHHLA2ICOSICOSLGLTALTBLTBRNGFRPDCD1PDCD1LG2RELTTMIGD2TNFTNFRSF10ATNFRSF10BTNFRSF10CTNFRSF10DTNFRSF11ATNFRSF11BTNFRSF12ATNFRSF13BTNFRSF13CTNFRSF14TNFRSF17TNFRSF18TNFRSF19TNFRSF1ATNFRSF1BTNFRSF21TNFRSF25TNFRSF4TNFRSF6BTNFRSF8TNFRSF9TNFSF10TNFSF11TNFSF12TNFSF13TNFSF13BTNFSF14TNFSF15TNFSF18TNFSF4TNFSF8TNFSF9VTCN1
Genes (60): TNFRSF13C, TNFSF4, ICOS, VTCN1, TNFRSF11A, TNFRSF13B, TNFRSF12A, CD27, CD276, TNFRSF10C, EDA, TNFRSF19, TNFSF8, TNFSF13, FAS, RELT, TNFRSF4, TNFRSF9, CD40LG, TNFSF14, LTBR, NGFR, TNFSF10, CD40, TNFRSF11B, CD274, EDAR, TNFRSF17, TNFSF15, TNFSF12, CTLA4, TNFRSF21, TMIGD2, TNFSF13B, TNFRSF25, TNFRSF18, LTB, TNFRSF10A, TNFRSF14, EDA2R, TNFSF11, ICOSLG, HHLA2, TNFRSF1A, PDCD1LG2, FASLG, TNFRSF6B, PDCD1, TNFRSF1B, TNFRSF8, CD28, TNFRSF10B, TNFSF18, CD70, CD86, TNFSF9, TNF, CD80, TNFRSF10D, LTA
